Gene lists read by software from the paper's tables and supplementary files (Rummagene). Names were converted to human gene symbols, whatever the organism studied; row order is not kept.

Genes (784): ABCC8, ABL1, ACAN, ACE, ACP1, ACTC1, ADAM10, ADAMTSL1, ADIPOQ, ADRB2, AFP, AGER, AGR2, AGR3, AGTR1, AIF1, AIFM1, AKAP9, AKT1, ALB, ALG1, ALG11, ALG13, ALG2, ALG3, ALOX15, AMFR, ANK2, ANXA5, APAF1, APEX1, APOA1, APOA4, APOB, APOE, APP, AQP11, ARL6IP1, ARSA, ARSG, ARSH, ASPH, ATF3, ATF4, ATF6, ATF6B, ATM, ATP2A1, ATP2A2, ATP2A3, ATP2C1, ATXN2, ATXN3, AUP1, AVP, BACE1, BAG1, BAG6, BAK1, BAX, BBC3, BCAP31, BCL2, BCL2L1, BCL2L11, BDNF, BECN1, BET1, BGLAP, BMP2, BNIP1, BOK, BRCA1, BRSK2, BSCL2, BSG, C1R, C1S, C9orf72, CACNA1C, CACNA1S, CACNB4, CALHM1, CALM1, CALR, CALR3, CAMK2G, CANT1, CANX, CAPN1, CAPN2, CASP12, CASP2, CASP3, CASP4, CASP7, CASP8, CASP9, CASQ1, CASQ2, CAT, CAV1, CAV3, CCDC47, CCDC88B, CCL2, CCND1, CCR6, CD36, CD4, CD40, CD8A, CDC42, CDH2, CDIPT, CDK1, CDK5, CDKAL1, CDKN1A, CDKN3, CEBPB, CERT1, CES1, CFTR, CHERP, CIB1, CISD2, CKAP4, CLCN1, CLGN, CLN3, CLU, CNGA3, COG7, COL10A1, COL1A1, COL1A2, COL2A1, COL9A1, COL9A2, COL9A3, COMP, COMT, COPA, COPB1, CP, CPQ, CPT2, CR2, CREB1, CREB3, CREB3L1, CREB3L2, CREB3L3, CREBRF, CRH, CRHR1, CRP, CRYAA, CRYAB, CST3, CSTB, CTNNB1, CTSB, CTSD, CTSK, CUL1, CXCL8, CXCR4, CYB5A, CYB5R3, CYB5R4, CYBA, CYBB, CYCS, CYP1A1, CYP1A2, CYP21A2, CYP2E1, DAB2IP, DCN, DDIT3, DDOST, DDRGK1, DERL1, DERL2, DERL3, DES, DHCR24, DHCR7, DMD, DMPK, DNAH8, DNAJA1, DNAJB1, DNAJB11, DNAJB12, DNAJB2, DNAJB9, DNAJC10, DNAJC3, DNM1L, DPAGT1, DPM1, DPM2, DRD5, DSC2, DSG2, DSG3, DSP, DSPP, DUSP19, DYSF, EBP, ECPAS, EDEM1, EDEM2, EDEM3, EDN1, EDNRA, EEF1A1, EEF2, EGF, EGFR, EGR1, EIF2AK1, EIF2AK2, EIF2AK3, EIF2AK4, EIF2S1, EIF4E, ELANE, ELAVL1, ELN, EMD, ENO2, EPM2A, EPO, ERAP1, ERAP2, ERGIC2, ERGIC3, ERLEC1, ERLIN1, ERLIN2, ERMP1, ERN1, ERN2, ERO1A, ERO1B, ERP27, ERP29, ERP44, ESR1, ESYT1, ESYT2, F2, F8, F9, FABP1, FAF2, FAS, FASLG, FBXO6, FGFR3, FICD, FKBP10, FKBP14, FKBP5, FKRP, FLNB, FMR1, FN1, FOS, FOXO1, FOXO3, FOXRED2, FPR2, FURIN, FUS, G3BP1, G6PC1, G6PC3, G6PD, GABARAP, GABARAPL1, GANAB, GAPDH, GATA1, GBA1, GBF1, GCG, GET3, GET4, GFAP, GJA1, GJB2, GLA, GOLGA2, GOLPH3, GORASP2, GOSR1, GP6, GPER1, GPR37, GPT, GPX1, GSK3B, GSR, GSTM1, GSTP1, GUSB, H6PD, HERPUD1, HEXA, HFE, HIF1A, HLA-A, HLA-B, HLA-DRA, HLA-DRB1, HLA-DRB3, HM13, HMGB1, HMGCR, HMOX1, HP, HSD11B1, HSD11B2, HSD17B10, HSD17B12, HSF1, HSP90AA1, HSP90AB1, HSP90B1, HSPA1A, HSPA1B, HSPA1L, HSPA2, HSPA4, HSPA5, HSPA6, HSPA8, HSPA9, HSPB1, HSPD1, HSPH1, HTRA2, HTT, HYOU1, IAPP, ICAM1, ICMT, IER3IP1, IFNG, IGF1, IGF2BP2, IGF2R, IL10, IL1B, IL6, IL7, INPP5K, INS, INSIG1, INSR, IREB2, ITGB1, ITIH4, ITPR1, ITPR2, ITPR3, IVL, JKAMP, JPH1, JPH2, JPH3, JPH4, JUN, JUP, KCNE1, KCNH2, KCNJ11, KCNQ1, KDELR1, KDELR2, KDR, KEAP1, KNG1, KPNB1, KRT14, KTN1, LDLR, LEP, LGI4, LIPC, LMAN1, LMAN2, LMNA, LNPK, LPIN1, LPL, LRP5, LRRK2, M6PR, MAN1A1, MAN1B1, MAN2A1, MANF, MAP1LC3A, MAP1LC3B, MAP2, MAP2K1, MAP2K7, MAP3K5, MAPK1, MAPK10, MAPK14, MAPK3, MAPK8, MAPK8IP1, MAPK9, MAPKAPK2, MAPT, MARCHF6, MATN1, MATN3, MBTPS1, MBTPS2, MCL1, MDM2, MFN2, MGAT5, MGST1, MIA2, MMP2, MMP9, MOGS, MPO, MTOR, MTTP, MYC, MYH6, MYH7, MYOC, NCK1, NCK2, NFE2L1, NFE2L2, NFKB1, NGF, NGLY1, NHLRC1, NLRP1, NLRP3, NNT, NOS1, NOS2, NOS3, NOTCH1, NOTCH3, NOX4, NPC1, NPLOC4, NPPB, NPY, NQO1, NR3C1, NR3C2, NSFL1C, NUPR1, OPA3, ORAI1, ORMDL3, OS9, OSBP, OSBPL3, OSBPL8, OXT, P4HB, P4HTM, PARK7, PARP1, PCSK9, PDCD6, PDIA2, PDIA3, PDIA4, PDIA6, PIEZO1, PIGN, PIK3CG, PIK3R1, PINK1, PKD1, PKD2, PKP2, PLA2G6, PLN, PLOD2, PML, PMM2, PNKD, POMC, PON1, PON2, POR, PPARA, PPARG, PPARGC1A, PPIB, PPP1CA, PPP1R15A, PPP1R15B, PRDM10, PRDX1, PRDX4, PRDX5, PRKAA1, PRKAA2, PRKCA, PRKCD, PRKCSH, PRKN, PRL, PRNP, PSEN1, PSEN2, PSMA5, PSMD2, PTEN, PTGIS, PTGS1, PTGS2, PTH, PTK2, PTPN1, PTPN11, PXN, QDPR, RAB10, RAB1A, RAB1B, RAB2A, RAB6A, RAC1, RB1, RBX1, RCN1, RCN2, RECK, RELA, RER1, RHBDD1, RHOA, RNF139, RNF185, RNF186, RNF5, RNFT1, RPN1, RPN2, RPS27A, RPSA, RRBP1, RSAD2, RTN1, RTN3, RTN4, RUNX2, RYR1, RYR2, RYR3, SAR1A, SAR1B, SCAMP5, SCAP, SCD, SCFD1, SCG5, SCN2A, SCN4A, SCN5A, SDF2L1, SEC11A, SEC13, SEC16A, SEC22B, SEC23A, SEC23B, SEC23IP, SEC24B, SEC24C, SEC31A, SEC31B, SEC61A1, SEC61B, SEC61G, SEC62, SEC63, SEL1L, SELENOF, SELENOK, SELENON, SELENOS, SERP1, SERP2, SERPINA1, SERPINA2, SERPINA3, SERPINA7, SERPINC1, SERPINE1, SERPINH1, SERPINI1, SESN2, SET, SFTPC, SGK1, SGPP1, SGPP2, SGTA, SHC1, SHH, SHISA5, SIGMAR1, SIL1, SIRT1, SKP1, SLC26A2, SLC2A1, SLC37A4, SLC6A4, SLC8A1, SLN, SNAP25, SNCA, SOAT1, SOD1, SOD2, SOX9, SP1, SPAST, SPP1, SQSTM1, SRC, SREBF1, SREBF2, SRP68, SRPRA, SRPRB, SSR1, SSR2, SSR3, SSR4, STARD3, STAT3, STAU1, STBD1, STIM1, STING1, STIP1, STT3A, STUB1, STX17, STX18, SURF4, SVIP, SYVN1, TAP1, TAP2, TAPBP, TARDBP, TCF7L2, TERT, TEX264, TF, TFEB, TFG, TFRC, TG, TGFB1, TGFB3, TGM2, TH, THBS1, TIA1, TLR2, TLR4, TLR9, TMBIM6, TMCC1, TMCO1, TMED10, TMED2, TMED4, TMED7, TMED9, TMEM117, TMEM208, TMEM214, TMEM259, TMEM33, TMEM43, TMTC3, TMX1, TMX3, TNF, TNFRSF10B, TNFRSF1A, TNFSF10, TNFSF11, TOMM40, TOR1A, TOR1B, TP53, TPP1, TRAF2, TRAM1, TRAPPC2, TRDN, TRIB3, TRIM13, TRIP11, TRPC1, TRPC4, TRPM4, TRPV4, TTN, TTPA, TTR, TUSC3, TXN, TXNDC12, TXNDC5, TXNIP, TYR, U2AF1, UBA52, UBAC2, UBB, UBC, UBE2D1, UBE2D2, UBE2D3, UBE2G1, UBE2G2, UBE2J1, UBE2J2, UBE2K, UBE4B, UBL4A, UBQLN1, UBQLN2, UBQLN4, UBXN4, UBXN8, UFD1, UFL1, UFM1, UGGT1, UGGT2, UGT1A1, USO1, USP19, VAPA, VAPB, VCAM1, VCL, VCP, VDAC1, VEGFA, VIM, VKORC1, VWF, WFS1, WNT1, XBP1, XDH, YKT6, YOD1, ZC3H12A, ZDHHC6, ZFAND2B
Column: JCMM-25-3870-s004.xlsx-Supplementary_Table_4-Supplementary_Table_4_ER_stress-related_genes_with_a_relevance_score_of_not_less_than_7_total_number_of_genes_787
Caption: of ≥7 were extracted from the GeneCards database to generate prognostic gene signatures (Table **S4**)  Table S4‐S11  Click here for additional data file

Genes (593): ABCC8, ABL1, ACE, ACP1, ACTC1, ADRB2, AFP, AGR3, AGTR1, AIF1, AKAP9, AKT1, ALB, ALG1, ALG13, ALG2, ALG3, ANK2, ANXA5, APEX1, APOB, APOE, APP, AQP11, ARL6IP1, ARSA, ATF3, ATM, ATP2A2, ATP2A3, ATP2C1, ATXN3, AUP1, BACE1, BAG1, BAK1, BAX, BCAP31, BCL2, BCL2L1, BDNF, BET1, BMP2, BNIP1, BRCA1, BRSK2, BSG, C1R, C1S, CACNA1C, CACNA1S, CACNB4, CALR, CAMK2G, CANT1, CANX, CAPN1, CASP12, CASP2, CASP3, CASP4, CASP7, CASP8, CASP9, CASQ1, CASQ2, CAT, CAV1, CAV3, CCDC47, CCL2, CCND1, CCR6, CD36, CD4, CD40, CD8A, CDC42, CDH2, CDIPT, CDK1, CDK5, CDKAL1, CDKN1A, CDKN3, CEBPB, CES1, CFTR, CHERP, CIB1, CISD2, CKAP4, CLCN1, CLGN, CLN3, CLU, CNGA3, COL1A1, COL1A2, COL2A1, COL9A3, COMP, COPA, COPB1, CP, CPT2, CREB3, CREB3L1, CREB3L2, CREB3L3, CRH, CRHR1, CRYAB, CST3, CSTB, CTNNB1, CTSB, CTSD, CTSK, CUL1, CXCR4, CYB5A, CYB5R3, CYB5R4, CYBA, CYBB, CYCS, CYP1A1, CYP21A2, CYP2E1, DAB2IP, DCN, DDIT3, DDOST, DDRGK1, DERL1, DERL2, DERL3, DES, DMPK, DNAJB1, DNAJB11, DNAJB12, DNAJB2, DNAJB9, DNAJC10, DNAJC3, DNM1L, DPAGT1, DPM1, DPM2, DRD5, DSC2, DSG2, DSG3, DSP, DUSP19, DYSF, EBP, EDEM1, EDEM2, EDEM3, EEF2, EGF, EGR1, EIF2AK1, EIF2AK2, EIF2AK3, EIF2AK4, EIF4E, ELANE, ELAVL1, ELN, EMD, ENO2, EPM2A, EPO, ERAP1, ERAP2, ERGIC2, ERGIC3, ERLIN1, ERMP1, ERN2, ERP27, ERP29, ERP44, ESR1, ESYT1, F2, F8, FAF2, FAS, FASLG, FBXO6, FICD, FKBP10, FKBP14, FKBP5, FKRP, FLNB, FMR1, FN1, FOS, FOXO1, FOXO3, FOXRED2, FPR2, FURIN, FUS, G3BP1, G6PC1, G6PC3, G6PD, GABARAP, GABARAPL1, GANAB, GAPDH, GATA1, GBF1, GET4, GJA1, GJB2, GLA, GOLGA2, GOLPH3, GORASP2, GOSR1, GP6, GPR37, GPT, GPX1, GSK3B, GSR, GSTP1, GUSB, H6PD, HERPUD1, HEXA, HFE, HLA-A, HLA-B, HLA-DRA, HLA-DRB1, HM13, HMGCR, HMOX1, HP, HSD11B2, HSD17B10, HSP90AB1, HSP90B1, HSPA1A, HSPA1B, HSPA1L, HSPA2, HSPA4, HSPA5, HSPA6, HSPA8, HSPA9, HSPB1, HTT, HYOU1, IAPP, ICAM1, ICMT, IER3IP1, IFNG, IGF2BP2, IGF2R, IL10, IL1B, IL6, IL7, INPP5K, INSIG1, INSR, ITGB1, ITIH4, ITPR2, ITPR3, IVL, JPH2, JPH3, JPH4, JUN, JUP, KCNE1, KCNJ11, KCNQ1, KDELR1, KDELR2, KDR, KEAP1, KRT14, KTN1, LEP, LIPC, LMAN1, LMAN2, LMNA, LPIN1, LPL, LRP5, LRRK2, M6PR, MAN1A1, MAN1B1, MAN2A1, MANF, MAP1LC3A, MAP2, MAP2K7, MAP3K5, MAPK1, MAPK10, MAPK14, MAPK3, MAPK8, MAPK8IP1, MAPK9, MAPKAPK2, MAPT, MATN1, MATN3, MCL1, MDM2, MGAT5, MGST1, MMP2, MMP9, MOGS, MTTP, MYC, MYH6, MYH7, NCK1, NCK2, NFE2L2, NFKB1, NGLY1, NOS1, NOS2, NOS3, NOTCH1, NOTCH3, NOX4, NPC1, NPLOC4, NPY, NQO1, NR3C1, NR3C2, OPA3, ORAI1, ORMDL3, OS9, OSBP, OSBPL3, OSBPL8, P4HB, PARK7, PARP1, PDCD6, PDIA2, PDIA3, PDIA4, PDIA6, PIGN, PIK3CG, PIK3R1, PINK1, PKD1, PKD2, PKP2, PLA2G6, PLOD2, PML, PMM2, PON1, POR, PPARA, PPARG, PPIB, PPP1CA, PPP1R15A, PPP1R15B, PRDM10, PRDX1, PRDX4, PRKAA1, PRKAA2, PRKCA, PRKCD, PRKCSH, PRNP, PSEN2, PSMA5, PSMD2, PTEN, PTGIS, PTGS1, PTGS2, PTK2, PTPN1, PTPN11, PXN, QDPR, RAB10, RAB1A, RAB1B, RAB2A, RAB6A, RAC1, RB1, RCN1, RECK, RER1, RHOA, RNF185, RNF5, RNFT1, RPN1, RPN2, RPS27A, RPSA, RRBP1, RSAD2, RTN1, RTN3, RUNX2, RYR1, RYR2, RYR3, SAR1A, SAR1B, SCAMP5, SCAP, SCD, SCFD1, SCN2A, SCN4A, SDF2L1, SEC11A, SEC13, SEC16A, SEC22B, SEC23A, SEC23IP, SEC24C, SEC31A, SEC31B, SEC61A1, SEC61B, SEC61G, SEC62, SEC63, SEL1L, SERP2, SERPINA1, SERPINA3, SERPINC1, SERPINE1, SERPINH1, SERPINI1, SESN2, SFTPC, SGK1, SGPP2, SHC1, SHH, SHISA5, SIL1, SIRT1, SLC26A2, SLC2A1, SLC37A4, SLC8A1, SLN, SNAP25, SNCA, SOAT1, SOD2, SOX9, SPAST, SPP1, SQSTM1, SRC, SREBF1, SREBF2, SRP68, SRPRB, SSR1, SSR2, SSR3, SSR4, STAT3, STAU1, STBD1, STT3A, STUB1, STX17, SURF4, SYVN1, TAP1, TAP2, TAPBP, TCF7L2, TERT, TEX264, TF, TFEB, TFG, TFRC, TGFB1, TGFB3, TGM2, THBS1, TLR2, TMBIM6, TMCC1, TMCO1, TMED10, TMED2, TMED4, TMED7, TMED9, TMEM208, TMEM214, TMEM43, TMTC3, TMX1, TMX3, TNFRSF10B, TNFRSF1A, TNFSF10, TNFSF11, TOMM40, TOR1A, TOR1B, TP53, TPP1, TRAM1, TRAPPC2, TRDN, TRIB3, TRIM13, TRIP11, TRPC1, TRPM4, TRPV4, TTN, TTPA, TTR, TUSC3, TXN, TXNDC12, TXNDC5, UBA52, UBAC2, UBB, UBC, UBE2D1, UBE2D2, UBE2D3, UBE2G2, UBE2J2, UBE4B, UBL4A, UBQLN2, UBQLN4, UBXN4, UBXN8, UFD1, UGGT1, USO1, USP19, VAPA, VCAM1, VCL, VDAC1, VEGFA, VIM, VKORC1, VWF, WFS1, WNT1, XBP1, XDH, YKT6, YOD1, ZC3H12A
Column: JCMM-25-3870-s004.xlsx-Supplementary_Table_5-Supplementary_Table_5_Univariate_Cox_regression_analysis_and_KM_analysis_results_in_TCGA_data
Caption: of ≥7 were extracted from the GeneCards database to generate prognostic gene signatures (Table **S4**)  Table S4‐S11  Click here for additional data file

Genes (504): ABCC8, ACP1, ADAM10, AFP, AGER, AGTR1, AIF1, AIFM1, AKT1, ALG1, ALG11, ALG13, ALG2, ALG3, AMFR, ANK2, ANXA5, AQP11, ARSA, ATF3, ATF4, ATP2A1, ATP2A2, ATP2A3, ATXN3, AUP1, BAG1, BAG6, BAK1, BAX, BBC3, BCAP31, BCL2L1, BECN1, BET1, BMP2, BNIP1, BRCA1, BRSK2, BSG, C1R, C1S, CACNB4, CALHM1, CALM1, CALR, CAMK2G, CANT1, CANX, CAPN1, CASP2, CASP3, CASP4, CASP7, CASP8, CASQ1, CASQ2, CAV1, CCDC47, CCDC88B, CCL2, CD36, CD4, CD40, CD8A, CDC42, CDH2, CDK1, CDKAL1, CDKN3, CEBPB, CES1, CFTR, CHERP, CIB1, CISD2, CKAP4, CLU, COG7, COL1A1, COL1A2, COL9A2, COL9A3, COPA, COPB1, CP, CPQ, CPT2, CREB1, CREB3, CREB3L2, CREB3L3, CREBRF, CRH, CRHR1, CSTB, CTNNB1, CTSB, CTSD, CTSK, CUL1, CXCR4, CYB5A, CYB5R4, CYBA, CYBB, CYCS, CYP1A1, CYP21A2, CYP2E1, DCN, DDIT3, DDOST, DDRGK1, DERL1, DERL2, DERL3, DES, DHCR24, DHCR7, DMPK, DNAJB1, DNAJB11, DNAJC10, DNAJC3, DNM1L, DPAGT1, DPM1, DPM2, DRD5, DSC2, DSG2, EBP, EDEM1, EDEM2, EDEM3, EDNRA, EGF, EGR1, EIF2AK1, EIF2AK3, EIF2AK4, EIF4E, ELAVL1, ELN, EMD, EPM2A, ERAP1, ERGIC2, ERGIC3, ERLIN1, ERMP1, ERN1, ERP27, ERP29, ERP44, ESYT1, FAF2, FAS, FASLG, FBXO6, FKBP10, FKBP14, FKBP5, FKRP, FLNB, FN1, FOS, FOXO3, FOXRED2, FPR2, FURIN, FUS, G3BP1, G6PC3, G6PD, GABARAPL1, GANAB, GAPDH, GBA1, GBF1, GET4, GJB2, GLA, GOLGA2, GOLPH3, GORASP2, GOSR1, GPT, GPX1, GSR, GSTP1, GUSB, H6PD, HERPUD1, HEXA, HFE, HLA-A, HLA-B, HLA-DRA, HLA-DRB1, HM13, HMGCR, HMOX1, HP, HSD11B2, HSD17B10, HSD17B12, HSF1, HSP90B1, HSPA1A, HSPA1B, HSPA1L, HSPA2, HSPA4, HSPA5, HSPA6, HSPB1, HSPD1, HYOU1, ICAM1, ICMT, IGF2BP2, IGF2R, IL10, IL6, IL7, INSIG1, INSR, IREB2, ITGB1, JPH3, JPH4, JUN, JUP, KCNE1, KCNJ11, KCNQ1, KDELR1, KDELR2, KDR, KPNB1, LMAN1, LMAN2, LMNA, LPIN1, LPL, LRRK2, M6PR, MAN1B1, MAN2A1, MANF, MAP1LC3B, MAP2, MAP2K7, MAP3K5, MAPK1, MAPK10, MAPK14, MAPK3, MAPK8, MAPK8IP1, MAPK9, MAPKAPK2, MAPT, MBTPS1, MCL1, MDM2, MFN2, MGST1, MMP2, MMP9, MOGS, MTOR, MTTP, MYH7, NCK1, NCK2, NFE2L1, NFE2L2, NFKB1, NGLY1, NHLRC1, NOS3, NOTCH3, NOX4, NPLOC4, NQO1, NR3C1, NR3C2, NSFL1C, NUPR1, OPA3, ORAI1, ORMDL3, OS9, OSBPL3, OXTR, P4HB, PARK7, PDIA2, PDIA3, PDIA4, PDIA6, PIEZO1, PIGN, PIK3CG, PIK3R1, PINK1, PKD2, PKP2, PLA2G6, PLOD2, PML, PMM2, PON1, PON2, POR, PPARA, PPARG, PPARGC1A, PPIB, PPP1CA, PPP1R15A, PRDX1, PRDX4, PRDX5, PRKAA1, PRKCA, PRKCD, PRKCSH, PRNP, PSEN2, PSMA5, PSMD2, PTGS1, PTPN1, PTPN11, PXN, RAB1A, RAB1B, RAB2A, RAB6A, RAC1, RB1, RCN1, RECK, RELA, RER1, RHOA, RNF185, RNFT1, RPN1, RPN2, RRBP1, RSAD2, RTN1, RTN3, RUNX2, RYR1, RYR2, SAR1B, SCAMP5, SCD, SCG5, SCN2A, SDF2L1, SEC11A, SEC13, SEC16A, SEC22B, SEC23A, SEC23B, SEC23IP, SEC31A, SEC31B, SEC61A1, SEC61B, SEC61G, SERP2, SERPINA1, SERPINA3, SERPINE1, SERPINH1, SERPINI1, SESN2, SET, SFTPC, SGPP1, SGPP2, SGTA, SHC1, SHH, SHISA5, SIL1, SIRT1, SKP1, SLC26A2, SLC37A4, SLN, SNAP25, SNCA, SOAT1, SOD2, SOX9, SP1, SPAST, SPP1, SQSTM1, SREBF2, SRP68, SRPRB, SSR1, SSR2, SSR3, SSR4, STARD3, STAT3, STAU1, STIM1, STIP1, STT3A, STX18, SURF4, SYVN1, TAP1, TAPBP, TARDBP, TEX264, TF, TFG, TFRC, TGFB1, TGFB3, TGM2, THBS1, TLR2, TMBIM6, TMCO1, TMED10, TMED2, TMED4, TMED9, TMEM208, TMEM214, TMEM259, TMEM33, TMEM43, TMTC3, TMX1, TMX3, TNFRSF10B, TNFRSF1A, TNFSF10, TOMM40, TOR1A, TOR1B, TP53, TRAF2, TRAM1, TRIB3, TRPC1, TRPM4, TRPV4, TTPA, TXN, TXNDC12, TXNDC5, TXNIP, U2AF1, UBA52, UBAC2, UBC, UBE2D1, UBE2D2, UBE2D3, UBE2G1, UBE2G2, UBE2J1, UBE2J2, UBE2K, UBE4B, UBL4A, UBQLN2, UBQLN4, UBXN4, UBXN8, UFD1, UFM1, UGGT1, USO1, VCAM1, VCL, VCP, VDAC1, VEGFA, VIM, VKORC1, VWF, XBP1, YKT6, ZC3H12A, ZDHHC6, ZFAND2B
Column: JCMM-25-3870-s004.xlsx-Supplementary_Table_6-Supplementary_Table_6_Univariate_Cox_regression_analysis_and_KM_analysis_results_in_CGGA_mRNAseq_325_data
Caption: of ≥7 were extracted from the GeneCards database to generate prognostic gene signatures (Table **S4**)  Table S4‐S11  Click here for additional data file

Genes (422): ABCC8, ACE, ACTC1, ADAM10, ADIPOQ, ADRB2, AGR2, AGR3, AIF1, AIFM1, AKAP9, ALB, ALG1, ALG13, ALG2, ALG3, ALOX15, ANXA5, APAF1, APEX1, APOB, APOE, ARL6IP1, ARSA, ATF3, ATF6, ATM, ATP2A2, ATP2A3, ATP2C1, ATXN2, BAG1, BAK1, BAX, BCL2, BCL2L11, BET1, BGLAP, BMP2, BRCA1, BRSK2, C1R, C1S, CACNB4, CALM1, CALR, CAMK2G, CANT1, CAPN1, CASP2, CASP3, CASP4, CASP7, CASP8, CASP9, CASQ1, CASQ2, CAV1, CCL2, CCR6, CD36, CD4, CD40, CD8A, CDC42, CDH2, CDIPT, CDK10, CDKAL1, CDKN3, CEBPB, CISD2, CKAP4, CLCN1, CLGN, CNGA3, COG7, COL1A1, COL1A2, COL9A3, COMP, COMT, COPB1, CP, CPT2, CREB1, CRH, CRP, CRYAB, CST3, CSTB, CTSB, CTSK, CXCR4, CYB5A, CYBA, CYBB, CYP1A1, CYP2E1, DAB2IP, DCN, DDIT3, DDOST, DERL1, DERL2, DERL3, DES, DHCR7, DNAJB1, DNAJB11, DNAJB12, DNAJB2, DNAJC10, DNM1L, DPAGT1, DPM1, DPM2, DSPP, DUSP19, EBP, EDEM2, EDNRA, EEF1A1, EEF2, EGF, EGR1, EIF2AK1, EIF2AK2, EIF2AK3, EIF4E, ELAVL1, EMD, EPM2A, ERAP1, ERGIC2, ERLIN1, ERMP1, ERN2, ERP27, ERP29, ESYT1, FAS, FASLG, FGFR3, FKBP10, FKBP14, FLNB, FMR1, FN1, FOS, FOXO3, FOXRED2, FPR2, G6PC1, G6PD, GABARAPL1, GANAB, GAPDH, GBF1, GLA, GOLGA2, GP6, GPX1, GSK3B, GUSB, HFE, HLA-A, HLA-B, HLA-DRA, HLA-DRB1, HLA-DRB3, HM13, HMGCR, HMOX1, HSD11B2, HSD17B10, HSD17B12, HSP90AB1, HSP90B1, HSPA1L, HSPA2, HSPA4, HSPA5, HSPA6, HSPB1, HTT, HYOU1, IAPP, ICAM1, ICMT, IER3IP1, IGF2BP2, IL10, IL6, IL7, INPP5K, INSIG1, ITGB1, ITIH4, ITPR2, JKAMP, JPH3, JUN, KCNE1, KCNJ11, KCNQ1, KDELR1, KDELR2, KPNB1, LDLR, LEP, LMAN1, LMNA, LPIN1, LPL, LRRK2, M6PR, MANF, MAP1LC3B, MAP2, MAP2K1, MAP2K7, MAP3K5, MAPK10, MAPK3, MAPK8, MAPK8IP1, MAPK9, MAPT, MATN3, MBTPS1, MCL1, MDM2, MMP9, MOGS, MYH7, NFE2L2, NGF, NLRP1, NOTCH1, NOX4, NPC1, NPLOC4, NQO1, NR3C2, NSFL1C, OPA3, ORAI1, OSBP, OSBPL3, OSBPL8, OXT, P4HB, P4HTM, PARK7, PDIA2, PDIA3, PDIA4, PIK3CG, PIK3R1, PINK1, PKD1, PLA2G6, PLOD2, PMM2, PPARA, PPIB, PPP1CA, PPP1R15A, PRDM10, PRDX1, PRDX4, PRDX5, PRKCA, PRNP, PSEN1, PSMA5, PTGIS, PTGS1, PTK2, PTPN1, PTPN11, RAB2A, RAB6A, RB1, RCN1, RECK, RER1, RHBDD1, RNF185, RNF5, RNFT1, RPN1, RPN2, RRBP1, RSAD2, RTN1, RTN3, RTN4, RUNX2, RYR1, RYR2, SAR1A, SCAMP5, SCAP, SCD, SCN2A, SCN5A, SDF2L1, SEC13, SEC22B, SEC24C, SEC31A, SEC31B, SEC61A1, SEC61B, SEC61G, SEC62, SEC63, SERP1, SERP2, SERPINA1, SERPINA3, SERPINC1, SERPINE1, SERPINH1, SERPINI1, SESN2, SET, SFTPC, SGPP2, SHC1, SHH, SHISA5, SIL1, SIRT1, SLC26A2, SLC37A4, SLC8A1, SLN, SNAP25, SNCA, SOAT1, SOD2, SP1, SPP1, SREBF1, SREBF2, SRP68, SRPRB, SSR2, SSR3, STARD3, STAT3, STIM1, STT3A, STUB1, SURF4, SYVN1, TAP1, TAP2, TARDBP, TEX264, TF, TFEB, TFRC, THBS1, TLR2, TLR4, TLR9, TMBIM6, TMCC1, TMCO1, TMED10, TMED2, TMED7, TMEM208, TMEM33, TMEM43, TMTC3, TMX3, TNF, TNFRSF10B, TNFRSF1A, TNFSF11, TOMM40, TOR1A, TOR1B, TRAF2, TRAM1, TRDN, TRIB3, TRIM13, TRPC1, TRPV4, TTPA, TTR, TXN, TXNDC12, TXNDC5, TXNIP, UBA52, UBAC2, UBE2D3, UBE2G1, UBE2J1, UBE2J2, UBQLN1, UBQLN2, UBQLN4, UFD1, UGGT1, USP19, VAPA, VEGFA, VIM, VKORC1, VWF, WFS1, WNT1, YKT6, ZC3H12A
Column: JCMM-25-3870-s004.xlsx-Supplementary_Table_7-Supplementary_Table_7_Univariate_Cox_regression_analysis_and_KM_analysis_results_in_CGGA_mRNA-array_data
Caption: of ≥7 were extracted from the GeneCards database to generate prognostic gene signatures (Table **S4**)  Table S4‐S11  Click here for additional data file

Genes (330): ABCC8, AIF1, AKAP9, ALG1, ALG3, ANXA5, APEX1, AQP11, ATF3, ATM, ATP2A2, ATXN3, BAG1, BAX, BCAP31, BDNF, BET1, BMP2, BOK, BRCA1, BRSK2, C1R, C1S, CACNA1C, CACNB4, CAMK2G, CANT1, CASP3, CASP4, CASP7, CASP8, CASP9, CASQ1, CAV1, CCL2, CCND1, CD4, CD40, CD8A, CDH2, CDIPT, CDKN1A, CDKN3, CEBPB, CIB1, CISD2, CLGN, CLU, CNGA3, COL1A1, COL1A2, COL9A2, COL9A3, CP, CPQ, CPT2, CREB3L2, CREBRF, CRYAB, CST3, CSTB, CTSB, CTSD, CTSK, CUL1, CXCR4, CYBA, CYBB, CYP2E1, DCN, DDIT3, DDOST, DHCR24, DNAJB1, DNAJB11, DNAJB12, DNAJC10, DNM1L, DSG2, EDEM2, EDN1, EEF1A1, EEF2, EGF, EGR1, ELAVL1, ELN, ERAP1, ERAP2, ERGIC2, ERLIN1, ERN2, ERP27, ERP44, ESYT1, ESYT2, FAS, FBXO6, FGFR3, FKBP10, FKBP5, FKRP, FMR1, FN1, FOXO1, FOXO3, FOXRED2, G6PC3, G6PD, GABARAP, GABARAPL1, GAPDH, GBF1, GJA1, GJB2, GLA, GOSR1, GPR37, GPX1, GUSB, HFE, HIF1A, HMGCR, HMOX1, HP, HSD17B10, HSP90AB1, HSP90B1, HSPA1L, HSPA2, HSPA4, HSPA5, HSPA6, HSPB1, HTRA2, ICMT, IGF2BP2, IL10, IL1B, IL6, IL7, INPP5K, INSR, IREB2, JPH1, JPH3, JPH4, JUN, KCNJ11, KDELR1, KDELR2, KDR, LMNA, LPIN1, LRP5, LRRK2, MAN1A1, MAN2A1, MANF, MAP1LC3A, MAP2, MAP2K1, MAP2K7, MAPK10, MAPK3, MAPK8, MAPK9, MAPT, MBTPS2, MCL1, MGST1, MMP9, MOGS, MTTP, MYC, MYH7, NCK2, NFKB1, NGLY1, NNT, NOTCH1, NOTCH3, NOX4, NQO1, NR3C1, NSFL1C, NUPR1, OPA3, OSBP, OSBPL3, OSBPL8, P4HB, PDCD6, PDIA2, PDIA3, PDIA4, PDIA6, PIK3R1, PKD2, PLA2G6, PLN, PLOD2, PMM2, PON2, POR, PPARA, PPARG, PPIB, PPP1CA, PPP1R15A, PRDM10, PRDX1, PRDX4, PRKCA, PRKCD, PSEN1, PSEN2, PSMA5, PSMD2, PTEN, PTGS1, PTGS2, PTK2, RAB2A, RAB6A, RAC1, RCN1, RELA, RER1, RNF139, RNF185, RNF5, RPN1, RPN2, RSAD2, RTN1, RTN3, RYR3, SCAMP5, SCD, SCFD1, SCN2A, SDF2L1, SEC22B, SEC23IP, SEC24C, SEC31A, SEC31B, SEC61A1, SEC61G, SEC62, SEC63, SERP1, SERP2, SERPINA1, SERPINA3, SERPINE1, SERPINH1, SESN2, SET, SFTPC, SHC1, SHISA5, SIL1, SIRT1, SLC26A2, SLC2A1, SLN, SNAP25, SOAT1, SOX9, SPAST, SPP1, SREBF2, SRP68, SSR3, STAT3, STIP1, TAP1, TARDBP, TCF7L2, TEX264, TFRC, TGFB1, TIA1, TLR2, TMCC1, TMED10, TMED9, TMEM208, TMEM214, TMEM33, TMTC3, TMX1, TMX3, TNFRSF1A, TRAM1, TRAPPC2, TRIB3, TRIM13, TRPC1, TRPM4, TUSC3, TXN, TXNDC12, TXNIP, U2AF1, UBB, UBC, UBE2D1, UBE2D2, UBE2D3, UBE2G2, UBE2J1, UBE2K, UBL4A, UBQLN1, UBQLN2, UBQLN4, UFL1, VAPA, VCAM1, VCL, VDAC1, VEGFA, VIM, VKORC1, YKT6, ZC3H12A, ZDHHC6
Column: JCMM-25-3870-s004.xlsx-Supplementary_Table_8-Supplementary_Table_8_Univariate_Cox_regression_analysis_and_KM_analysis_results_in_GSE16011_data
Caption: of ≥7 were extracted from the GeneCards database to generate prognostic gene signatures (Table **S4**)  Table S4‐S11  Click here for additional data file

Genes (28): ALG1, ATP2A2, BAG1, BET1, BMP2, BRCA1, CDH2, CDKN3, CISD2, CTSK, CYP2E1, DDIT3, DNM1L, ELAVL1, HSPB1, LRRK2, MYH7, PDIA3, RCN1, RNF185, RPN2, SCD, SERPINE1, SHISA5, SIRT1, SLN, SPP1, TFRC
Column: JCMM-25-3870-s004.xlsx-Supplementary_Table_10-Supplementary_table_10_LASSO_regression_analysis_results
Caption: of ≥7 were extracted from the GeneCards database to generate prognostic gene signatures (Table **S4**)  Table S4‐S11  Click here for additional data file

Genes (7): BAG6, C6orf47, CLIC1, GPANK1, MSH5, PRB3, WHR1
Column: JCMM-25-3870-s004.xlsx-Supplementary_Table_11-Supplementary_Table_11_Risk_score_of_12_glioma_samples_based_on_the_expression_levels_of_16_risk_genes
Caption: of ≥7 were extracted from the GeneCards database to generate prognostic gene signatures (Table **S4**)  Table S4‐S11  Click here for additional data file

Paper: PMC8051731
